Paper: PMC8806699
Gene lists read by software from the paper's tables and supplementary files (Rummagene). Names were converted to human gene symbols, whatever the organism studied; row order is not kept.

Column: KBIE_12_1982307.nxml--Gene_Official_symbol
Caption: down-regulated targets (Figure 3(a)). The specific information of the candidate targets is shown in **Table 2**  Candidate targets of SchA against breast cancerELANEMMECTSGFGFR1KITPLA2G2ATEKGSTM2PIK3R1AK1ADAM33
Genes (11): CA2, TYMS, AR, CHEK1, HSPA8, GSR, ESR1, MAPKAPK2, CTSB, LCK, KIF11

Column: KBIE_12_1982307.nxml--Unnamed_1
Genes (11): HSP90AA1, MMP12, AURKA, CCNA2, MMP13, GSK3B, SORD, ME2, NQO1, SULT2B1, DCK

Column: KBIE_12_1982307.nxml--Unnamed_2
Genes (11): ARF4, HSP90AB1, SDS, CRABP2, MMP9, VDR, PAPSS1, ATIC, CTSS, CCL5, ERBB4

Column: KBIE_12_1982307.nxml--Unnamed_3
Genes (11): HMGCR, GSTP1, STAT1, SPR, CMA1, CASP3, HPRT1, BMP2, F7, GRB2, AKR1C2

Column: KBIE_12_1982307.nxml--Unnamed_4
Genes (11): KDR, DUSP6, AKR1C3, NOS3, HSD11B1, EGFR, NR3C2, PPARG, CFD, AKR1B1, ANG

Column: KBIE_12_1982307.nxml--Unnamed_5
Genes (11): F10, NR1H3, FABP5, IGF1, PDE3B, CLK1, MET, ABO, RBP4, PGF, FABP4

Column: KBIE_12_1982307.nxml--Unnamed_6
Genes (11): TEK, AK1, GSTM2, KIT, CTSG, PLA2G2A, ADAM33, PIK3R1, MME, FGFR1, ELANE
